Paper: PMC6166769
Source: Rummagene, which extracts columns of genes from supplementary tables. Genes are given as human symbols even where the study used another organism, and not in the table's order.

Column: cpaa-10-123.nxml--Protein
Caption: of DDIs on the PK is described below and summarized with additional detail in **Table 1**  Pharmacokinetically mediated DDIsPgpBCRPOATP1A2CYP3A4CYP1A2UGT2B7OAT1, OAT3OCTs
Genes (5): ABCG2 CYP1A2 CYP3A4 SLCO1A2 UGT2B7
